Paper: PMC10811202
Gene lists read by software from the paper's tables and supplementary files (Rummagene). Names were converted to human gene symbols, whatever the organism studied; row order is not kept.

Column: fonc-14-1276637.nxml-Table_1-Gene
Genes (27): ASB11, C4orf54, CMYA5, EIF4G1, GOT1, GPR156, H4C12, HTR1F, HYI, KIF1A, KLHL33, KRT19, LRP1, MCC, MUC16, NAT10, PIK3CA, PLEKHG2, PLXNA3, PLXNB3, POLE2, PTPRJ, RBMXL3, TP53, TXNDC17, YTHDF1, ZSCAN12
